Gene lists read by software from the paper's tables and supplementary files (Rummagene). Names were converted to human gene symbols, whatever the organism studied; row order is not kept.

Genes (8): METTL3 WTAP YTHDF2 FZD10 IGF2BP1 FTO YTHDF1 ALKBH5
Column: 12935_2021_Article_2318.nxml--Regulators
Caption: methylation of m6A has been found in endometrial cancer, which may be associated with METTL**1**  The role of m6A regulators in ovarian cancerYTHDF1YTHDF2IGF2BP1METTL3ALKBH5FTOWTAPFZD10

Paper: PMC8600856
